Paper: PMC12721125 (part 119 of 164)
Source: Rummagene, which extracts columns of genes from supplementary tables. Genes are given as human symbols even where the study used another organism, and not in the table's order.

Column: peerj-13-20467-s006.xlsx-c5_go_v2023_2_Hs_symbols-Unnamed_533
Genes (311): TNRC6C, SEMA4C, SAC3D1, GAB2, HDAC6, GHSR, MAP10, SHH, NCF1, PON3, MC3R, TOLLIP, SMARCD3, RNF19B, PIK3R6, MUC1, HTRA2, FXR1, SMAD1, TAF10, UGGT1, SLC1A1, HMGB2, SERPINA12, IRS1, STARD13, TNNT3, UCP2, MPC2, GRM7, PRLR, UBB, TSPAN8, FERMT1, SORL1, TRIT1, FGF23, IFI16, PROX1, STK25, SPICE1, RALB, MYOD1, IMPDH1, OR8H2, PSG1, OR4F3, N4BP2, NGFR, QARS1, XCL1, STIM1, HSP90AA1, RNF128, FTCD, MAL2, METTL3, GTF2A2, HGS, TNN, GRIK5, IGFBP4, GAL3ST3, MYOM1, LBP, FZD9, RBMY1E, PAX1, PRPS1, RHOA, IGF2BP1, TREML2, FRY, MCM2, EGF, MYCBPAP, FITM2, TNIK, FOXC1, OPRD1, KRTAP17-1, PASK, PDE5A, PDPN, SLC30A7, RPL5, OR4F17, PHB2, KCNA1, H1-10, KDELR3, TYROBP, LYVE1, SEMG1, KRT12, JAK1, TBCCD1, KIF20B, KLRK1, POLK, LYL1, RNF151, SPRY1, SLC26A1, RPS14, PDZK1, FGB, SULT1E1, KCNK2, MGST3, PCSK9, TNRC6A, NRCAM, NET1, SHPK, TBX1, MDK, OTULIN, TRIM32, PRPF6, SPRED2, TFDP2, KAT6A, GUCA2B, GEN1, HTT, IFNA13, SORBS1, KLF10, LIMK1, PKP3, MRPS5, NME5, NR1H2, FGR, PDK4, FTMT, SLC17A8, TARS3, PRKCQ, TOR1AIP2, SNTG2, RALGAPA1, ST18, IL1RAP, TGFBR3L, GPX1, NPEPPS, VN1R2, EPB41, HTR3C, MYO1A, HIF1A, PELO, RPL6, TRAK1, GPRASP1, PKD1, DHFR, HPS3, PIK3C2G, NEURL4, LAMA3, TBX19, PPP2R5B, LMO2, LDB1, GUCA1C, UQCC6, MUC2, HTR2A, OLA1, LIPI, ENTPD3, TRIM39, RAPGEF2, MAP2K6, TAS2R43, FZD3, SLK, NUMA1, FAM161A, SLA2, THBS1, EMP3, HFM1, ITGB3, SARS1, STAT5A, IL23A, PLAAT1, PITPNM3, MICAL2, LTBP3, NUP98, FMO1, MAGEB4, PTBP3, RAPGEF3, ST8SIA3, LILRB2, GIPC1, NCOA4, MED1, FGD2, PLCH2, EXT2, NDUFV3, SH3TC2, PIGM, SPN, POU3F3, POTEF, RYK, SHC1, SLC8A2, MRNIP, FBXO44, SSTR3, PTK2B, LRRC8D, JUN, OR51E2, PPARA, F12, RIPK2, TAP1, PIK3R5, FOLR1, FMN2, PLK4, VCP, LIF, GRAMD4, KLF5, GBA1, ZC3H12D, PCK2, SDCCAG8, MAPRE2, SCAMP5, NCKAP1, VPS53, IL6R, NKX6-1, DNAH5, LRRC55, PARP1, PAQR3, NECTIN3, SLITRK3, RGS4, ZFYVE16, SYCE3, TBC1D17, ZIC1, FAM20A, SH2D1B, KNSTRN, NKX2-1, INHBA, JAM3, OXT, FBXO4, HMGA2, STAT1, TOX, TPD52L1, TRRAP, GUCA1ANB-GUCA1A, LAMP2, GALR1, VAMP8, NEDD9, SPDL1, STK39, PTGES2, PINK1, TLR9, VTCN1, SMARCE1, KIF3B, TGFBR2, UQCRC2, PLS3, TMEM135, SPAG9, KCNRG, PRDX2, WNT2B, FOXO4, NCDN, JKAMP, MRAP2, LRTM2, NRDE2, VPS35, PDLIM3, MSTN, SAXO4, MAPKAPK2, HAP1, IRF8, GRIK2, HMOX1, ODF4, NID1, GPR176, NSMCE3, NCAM1, TBC1D2

Column: peerj-13-20467-s006.xlsx-c5_go_v2023_2_Hs_symbols-Unnamed_534
Genes (313): KCNA10, TRIM71, UMOD, HUWE1, OOSP2, SYCP1, TNN, LAMP3, OPA1, GPX4, NPPA, KAT7, LPL, EPB41L2, VN1R3, PRAP1, RPL7, FOLR1, MYOM2, PER2, SLC30A8, WDFY1, SHISA6, TREX1, TBC1D19, RALBP1, PTGES3, TAS2R45, HSP90AB1, IMPDH2, HMOX1, NME1, SPRING1, NLRP11, OSBP, FOLR2, FIZ1, RASSF9, TAP2, FURIN, PDLIM4, GTF2F1, EZH1, RARRES2, MYCBP2, HTR2B, MARCO, RHOA, RAD50, TRIM46, FGD3, LTF, UCHL1, STC1, MICAL3, DHFR2, INHBB, KRTAP19-1, SMARCE1, SRF, SEMA4D, NCKAP1L, SULT2A1, TBXA2R, SLC19A2, SEMG2, PLSCR1, RNF17, SLC8A3, PKD2, PHB2, MYO1B, LMO3, VGF, FBXO44, VPS54, EN1, LRRC8E, NCF4, PBK, NECTIN4, PCLO, LST1, MTLN, MIMS2, NEFH, TCIRG1, TATDN1, KDSR, JAK2, STX1A, NKX6-2, FGF10, SLMAP, FRYL, MED12, MSH2, POLL, KLHL25, SLC1A2, NSMCE4A, KLF4, MYH9, MACROH2A1, THBS1, POU3F4, FBXO45, RPS27A, IL1RAPL1, SESN2, OLFM1, NIBAN2, SMAD2, PENK, LDB2, THBS4, IGF2BP2, GIP, GRN, PRKCZ, UBASH3B, STAT5B, HINFP, SEPTIN5, GBA2, MUTYH, GAPDH, OR4F21, SPOCK2, NGF, F2, PTCD1, TRIM39, SASS6, PRPF8, PAX2, MICOS10, PLA2G10, TNRC6B, SNCA, FAM161B, SHLD1, JUND, H1-2, PAK1, STAT1, PECAM1, TBC1D20, RAP1GDS1, IRF9, NFE2L2, SPIRE1, HGSNAT, SPHK2, ITGB4, FZD4, UCP3, TOX2, PIGV, PKP4, FGFR3, GIPR, IFI35, MACF1, TFDP3, PI4KB, NUPR2, RPS2, GRB2, USP1, FMR1, FGFRL1, KIF26B, MRGPRD, LIG4, MAP3K7, POTEI, P2RX1, TTC5, PPARG, KLHL3, HPS4, KRT10, MRPS6, EGFR, PKN1, MCM3, NR1H3, ORAI1, JPH1, LAMB2, PIP5K1C, ZC3H14, MAP1LC3A, PLAAT3, FYN, KCNQ1, PLN, PRDX3, NRN1, NUTF2, MAPKBP1, LIMS1, IL23R, NCSTN, RNF2, GAL3ST4, GIT1, RBMY1F, MCOLN1, SEMA3A, FES, LMF1, SCFD1, SHC1, PIK3C3, ZP3, IRS2, STK3, HTR3D, TOB1, PIK3R6, HNF4A, ST8SIA4, TAF1L, PHF10, TRMO, SOX4, SLC18A2, KPNB1, PROC, DNAH6, PEAK1, LAMA4, MYOG, ENTPD5, GPRC5A, SLC22A13, WNT3, VTA1, IFNA14, HAPLN1, TOR1B, GRIN1, HYAL1, TNR, LNPEP, MEGF10, STIM2, PSG3, RNF207, UQCRFS1, SPDYA, POP1, JUP, HEPH, G0S2, GRIK3, IGFBP5, S1PR3, PRRX1, TRADD, VDAC1, SOCS7, PCYOX1, HACD3, TMBIM6, ZPR1, NEK6, TBX2, SHOX2, SMC1A, FTO, NME8, FOXO6, ENTPD8, NIN, KCNS1, LDLR, FOXC2, TMEM215, TIE1, HEMK2, MPV17L2, SSTR4, PLK5, PTPN22, MAN2B1, OR8H3, SPART, XCR1, MFAP5, RHOT1, SCARB2, NCKAP1, TOMM70, NRIP1, RMC1, GAB4, NCOR1, FKBP4, IL6ST, GPR179, GUCY2D, HPX, TWF1, PPP3R2, RALGAPA2, MAGEB5, HIF3A, PRPS1L1, PDCD4, PARP10

Column: peerj-13-20467-s006.xlsx-c5_go_v2023_2_Hs_symbols-Unnamed_535
Genes (311): SPRY2, MRPL1, NABP1, NIN, MTM1, ICOSLG, NTF3, PIH1D2, RAMP1, POU4F1, TLK1, PSG4, ST8SIA5, HJURP, SLC2A13, GRIN2A, PPIA, MACIR, EP400, JAK3, NPPB, SLC33A1, GABARAPL1, NEDD9, VHL, TGFB1I1, TCIRG1, MFHAS1, PLAT, PKNOX1, KLHL6, LILRB2, TBX20, SOS1, NCKAP1L, HOOK3, HIRA, TNXB, SLC8B1, VIP, TOX3, IGF2BP3, USP10, RNF2, SMAD3, EGR3, EZH2, PSKH1, IL36R, PHF13, SLC26A11, SRI, FGFR4, HSPA1A, POLA1, RBM22, RNF41, SLC30A9, MEGF11, PTGIS, MACROH2A2, EPC1, SEMA3B, IDE, STK4, PML, TBC1D21, RALGAPB, NCSTN, RBMY1J, SHC2, MTA3, MAPK1, KLHL14, PLSCR2, HPS5, LRP4, RIPOR2, PTCD2, TRIM40, NNT, EN2, PDCD10, SPIRE2, P2RX2, MICOS13, VTI1A, STX1B, PTPN6, PDCD7, RAPGEF1, SCLY, IRX1, HTR3E, HIBADH, F2R, LMO4, PF4, LYN, RPL8, SLC19A3, TBC1D2, MAPT, TCF21, RHOT2, SETDB1, TRIP13, TONSL, MAVS, SULT2B1, MICALL2, GUCY2F, TRAM1, KTN1, TMEM231, OR8I2, SIN3A, FZD5, GTF2F2, SERPINE2, PIK3CA, MAGT1, SSTR5, POLM, GREM1, IL27, JPH2, LDLRAD4, PRG2, NEO1, STK24, HOXA7, PIEZO1, FEZ1, SYCP2, FGD4, TRMT1, TIAM1, IFNA16, MAGEB6, XIAP, SMURF1, PLEC, LAMC3, MRPS7, PAX3, LONP2, FZD10, DNAH7, TOM1, GPS2, NVL, KLK3, KRTAP19-2, MEIS1, NAGLU, ITGB5, IVD, FSCN2, FNBP1, FOLR2, SP1, HHIP, NINJ1, FXN, NCOR2, MYOT, PRC1, NRN1L, THY1, NKAP, KCNS2, PRCD, RNASEL, HTT, SCLT1, GPR37, UNC50, FGF19, FBXO45, POTEJ, UNC45A, PEMT, MYO1C, NCKAP5, PCK1, NANOS1, LAMA5, NFS1, FUCA1, GABARAP, MRGPRE, RNF20, PRKD1, FGG, SLC25A1, PCSK1, STAT6, VN1R4, FOS, RASGRP1, FKBP8, FANCC, KCNA2, FOXP1, FOXN4, WNK1, EOGT, SMC3, NKX6-3, TAS2R46, GBF1, SCIN, HAPLN2, GLE1, KLF15, FBXO48, TAF9, USP30, MYC, IFIH1, TDG, LEP, OSBPL8, GARIN5A, IGFBP6, NTMT1, SMCHD1, TERB1, TOR1A, GALNT1, NOBOX, NDEL1, HBEGF, LIMD1, ZC3H18, SEMA4F, GRIK4, STC1, OPRK1, LTK, KRT4, GRXCR1, OMP, MCM3AP, STK39, MANBA, PLA2G15, INPP5K, TRAF2, SHMT1, PARP11, TOMM70, OGT, SPHK1, RALB, PLAC8, SHLD2, LAMP5, SDHAF2, DHFR, KLHL13, PIGBOS1, SPICE1, USF1, FLII, MKNK1, PROM1, TRIO, POP4, PRPS2, NEK7, PCYOX1L, SHISA7, PDLIM5, LY6H, NME2, NRXN1, TMC1, OSBP, H1-3, ORC1, TNRC6C, ITGB8, OR4F5, OR4F29, STAT3, UCN, GJA1, PLA2G1B, TSLIG3A, RPS7, PAK2, RPS26, HRAS, IL7, WNT3A, MYRIP, SLC1A1, PGF, WBP2, SNX4, KANK1, KANK2, MAP1LC3B, MCOLN2, KDM6A, PELI1, TTF2, LINGO2, TWF2

Column: peerj-13-20467-s006.xlsx-c5_go_v2023_2_Hs_symbols-Unnamed_536
Genes (313): PUF60, HSPA1B, GALNT10, PROX1, UNC45B, IFNA17, GRIA4, GAS6, PSG6, HAPLN3, TBC1D20, FNBP1L, HUS1, FARP1, EPC2, TAFAZZIN, TICAM1, TPR, LAMTOR1, USP11, ELANE, PCSK5, TMIE, LIPA, SEMA3A, STOML2, LIMA1, SLC30A3, FLCN, NDUFA13, MRPL10, LYN, PHF8, PDLIM7, SNCA, PLEKHA7, PLCB1, STX4, TAS2R5, ITIH1, OSM, TPBG, FUNDC1, UQCC1, RAPGEF2, FOXO1, TRIOBP, SETDB2, PPIF, OBSCN, PDCD4, FGL1, MAEL, TBX3, SOCS1, GABBR1, IER3, NASP, MAZ, SMYD1, KDM4A, FAS, VSNL1, SUCNR1, HOXB9, NPR1, RASSF2, SEMA3C, RAP1A, GCC1, PAK3, STUB1, TRMT10A, IL2, FGFR2, NDEL1, SLC22A13, SDCCAG8, IGSF1, MYT1, LMO7, XIAP, OR8J1, WNT4, TLK2, SRC, TSC1, INS, PRKACA, FOSB, KCNA3, PAX4, PHOX2B, HERC1, MEIS2, METAP1, TOX4, MAGEB6B, TTI1, TMC2, RILP, KRTAP19-3, KXD1, IKBKE, SDCBP2, OPA1, FGR, ARK2C, KRAS, GRIK5, JAML, NUCKS1, KCNS3, GTF2H1, PTPRC, GRIN2B, HIP1, NODAL, PRPSAP1, GPX1, VIPAS39, RNF208, KLHL41, PCYT1A, LPCAT1, PHF10, RPS6, RNF152, SNAP25, PGLYRP1, FOS, PLAUR, IL27RA, KDM6B, FBXO5, LAMB1, POLN, RC3H1, PA2G4, SLC35A1, TDP1, PTGR1, MRGPRF, PINK1, DHODH, SYCP3, PRDM7, SYNJ1, PPARGC1A, PIK3CB, KAT14, NOBOX, GLE1, SPHK2, IRX2, TWIST1, XK, DNAH8, SERPINF1, OR4F3, PSMB7, PRKCA, LZTS2, SLC25A13, GRXCR2, REEP2, STRADB, MICU1, TRAF7, MAPK1, PLBD1, TEAD2, HRC, STK11, NSA2, OR4F6, KLF2, SP100, SDCBP, NKX2-2, ZC3H4, MTMR3, NT5E, FZD7, KLK3, GRAP, KLHL18, NIN, ORC4, PTGS2, PRKD2, MYO3A, NTSR1, STIL, MFNG, PIEZO2, OLIG2, LEF1, H1-4, ID2, POU6F1, RPLP0, GABARAPL1, FZD6, MYDGF, HPS6, PLA2G1B, ST8SIA6, FFAR1, TERB2, HLA-G, NEXN, USP36, RALGDS, FBXO6, VASH1, TP53INP1, STAT1, SLC32A1, GNAI1, POLA1, ITGB6, TPSAB1, FYN, F13A1, TCP1, HTR4, SMAD4, WNT10B, VTI1B, ENDOG, MAPK13, NANOS2, TRAM1L1, F2RL1, MCM4, OPRL1, MTBP, PLSCR3, PARP12, LRPPRC, TPM1, NABP2, TXNDC9, PER2, KAT2B, IYD, IFNB1, PLA2G2A, MAP1LC3B2, JUP, MID1, SPHK1, L1CAM, SHISA8, UNC5A, MKNK2, SHMT2, NETO2, SPO11, NCKAP5L, NDFIP1, PDE3A, POLA2, FSTL4, SHLD3, SIX1, HOPX, THAP7, HIBCH, MCOLN3, STK25, TRIM59, NCSTN, FGD5, POP5, EPB42, EPHA4, FLNA, SLC9A1, GRN, IL9, SLC26A2, PDCD6IP, LARGE1, MADCAM1, HLCS, NKX2-5, TIE1, SLC31A1, NOS1, LRP6, MAGED2, TBC1D22A, MCL1, RPS3, TOB1, NELFA, SHC3, SEMA4G, LINGO4, STAC, SPOUT1, FOXP2, GJA10, LEPR, RSPRY1, HAP1, RAMP2, RNF8, NINJ1, NCMAP, MRPS9

Column: peerj-13-20467-s006.xlsx-c5_go_v2023_2_Hs_symbols-Unnamed_537
Genes (309): KDM5B, SPON1, PDE3B, PTK2, RILPL1, KLHL21, UQCC2, NDE1, HERC2, RPS3A, GABARAPL2, TBC1D21, KANSL1, SV2A, MCU, H1-5, TRAM2, IRX3, SEMA5A, LAG3, RFTN1, SEMA3B, UBAP2, HRAS, OR8J2, PRKACB, NF2, MBIP, PAX5, MAGT1, GTF2I, MICU2, PLCG1, VAV1, GATA1, LRRC47, GNAI2, PLCG2, DNAH9, TPRG1L, TNIK, POLQ, POU3F2, SUMO1, TRPC5, KRIT1, DHRS3, NPSR1, TAS2R50, SEMA3D, SEZ6, TRAF2, TRADD, STYX, FUNDC2, IFNA2, PSAP, NEUROD1, NUDT5, PADI2, PGLYRP2, TDP2, FTSJ1, WNK4, PTGR2, GRID2, GJB2, GRIN1, TESC, SDS, NDUFS4, PDE6G, FFAR2, PISD, SLC31A2, PSME4, NANOS3, KCNA4, NKX2-5, SRGAP2C, SHISA9, ITIH2, FASLG, SLC26A3, PPM1E, KPNA2, P2RX7, GRAMD4, SLC32A1, LRRFIP1, LMX1A, FZD10, HTR5A, TGM1, STAC2, POLD1, PIK3CA, USP12, SYK, SLC35A2, PIK3CG, KLF4, UNC5C, NME3, ILK, GSDME, PARK7, MID2, TDRD12, HSPD1, FOLR1, STK3, SPOCK1, POP7, WNT5A, IFNG, HAPLN4, OLIG3, RAP2B, MAGEC1, PLBD2, SMAD7, OTOF, PIK3CD, TP53, IL20, ZC3HAV1, GRIA1, SIK1, ELMO1, TICAM2, HLF, IFI16, SPTBN1, TPPP, PTPRJ, LCE1D, TERF1, PHLDB2, MAP1LC3C, NINJ2, HIP1R, PLA2G2A, TTI2, TMOD1, RC3H2, FOSL1, STXBP1, NTM, NSD2, MTOR, MRRF, NELFE, MUC1, HMGA2, FLNB, IKBKG, LYPLA2, TRMT10B, HRG, PCYT1B, MYO5A, FOXP3, PRDM9, LPCAT2, RNF31, RAPGEF3, PARP14, NINL, SOCS5, LMNA, LMAN1, STAT3, MRPL11, RB1CC1, HOXA11, MCOLN1, TPCN1, EPHA1, NOTO, SIX2, NOG, ITGB8, MYT1L, XRCC5, GADD45GIP1, MAGI2, HINT1, SLC38A2, MAPK14, F13B, HUWE1, NDFIP2, SMYD2, EPO, VMP1, SLC9A2, ID4, JMJD6, SPHK2, SEC22B, PRPSAP2, FGL2, COXFA4, OR4K1, MMP12, LAMTOR2, SON, FZD7, SLC25A16, PPP1R9B, SHC4, LEP, TIGAR, POLA2, RAMP3, PRKCD, JMJD8, OR7C1, PCSK6, PSG7, KRTAP19-4, HAPLN2, RPS13, NAF1, PRKDC, SYNE1, NDN, GRIN2C, SRC, PLA2G2D, OBSL1, PHIP, KAT7, GLI3, OPHN1, FGF1, WT1, RYBP, GALNT11, MAFB, PMVK, FOSB, FLOT1, PEX1, NKX3-1, VAT1, KLK5, PGAM5, IL10, LAMP1, RPS6KB1, TPSB2, GCC2, TBC1D22B, FBXO6, SETMAR, KDR, KCNT1, FIG4, NDC1, MEIS3, RNF212, TBX4, USP17L2, FZD9, TMEM109, PDPK1, LIMCH1, THRA, MCM5, TACR3, MAF, PLSCR4, IL31RA, ENG, SIGLEC10, PPP3CA, MYO18A, STX4, FAT3, NOS2, MLH1, RORA, NUMB, FOXO3, PUM1, INSIG1, KAT2A, UBE2A, TSPAN32, METTL3, ROPN1, PLXNA4, MRGPRG, FBXO7, MARK1, LAMB3, TRIM60, SLC25A1, EPGN, TRIM35, NCF1, XPR1, RALGPS1, SERINC5, LIF, PDCL3, F3

Column: peerj-13-20467-s006.xlsx-c5_go_v2023_2_Hs_symbols-Unnamed_538
Genes (311): SOCS6, SLC9A3, NAP1L1, FZD8, VAPA, SMO, EPHA10, SVEP1, TIRAP, NDRG1, MYO6, INSIG2, KIT, PLCL1, MISP, SYVN1, RILPL2, SKAP1, NDP, RGPD1, HYAL2, IL33, NF1, PLXNB1, GTPBP1, PRKACG, XRCC6, SEMA5B, PLA2G2C, MAF1, KCNT2, FGR, OPN4, UBE2B, RARRES2, HSF1, OR4F5, NODAL, LCA5, KBTBD2, TRAPPC4, SV2B, WNT4, POU4F1, FIBP, UBFD1, PRKCE, PLD1, OR4K13, GNAI3, POLR2I, MRGPRX1, HAX1, KLK7, IL10, STAC3, NTNG1, OXTR, HIPK2, PSPC1, PARP15, PLA2G2A, TBC1D22A, LONP1, MRPL12, TRIM39, PADI6, MAX, NKX6-1, OCIAD1, SLC26A4, GRIN2A, NSUN2, IFNA1, POLD2, NR0B2, PPP3CB, HEXIM1, SLC4A10, KRAS, LMAN2, KAT2B, WNT5B, MAPK3, TRIL, SEMA3E, STAT5A, TNK1, ODAD4, PDLIM2, IFNA21, PP2D1, GRIA2, UQCC3, TRAF7, FATE1, HSBP1, KLF5, HCN1, FBXO8, PRTFDC1, EPRS1, TAS2R60, LGALS3, IL11, IL23A, POLD1, VAV2, MSI1, MAGEC2, ROPN1B, ZCCHC17, PPT1, PUM2, ORC4, P2RY1, USP13, FOSL1, PCYT2, GRIK2, SF1, SMYD3, PARP1, KRT1, MAIP1, ORC2, SEPTIN12, HRG, PNCK, PSAPL1, LAMP1, NCOA1, PTGR3, SSNA1, PGLYRP3, STK4, NF2, LCN1, FGF10, GRIN2D, SEMA3A, PDCD6IP, TWSG1, RAP2C, NME4, LILRA5, FBXW7, MC1R, TTK, F8, TP63, OGT, NDEL1, EPS8, FBF1, MTPN, LAMTOR3, RELN, PIK3CG, RPS14, IFNK, MFSD2B, LZTS1, SLC32A1, NFASC, PTX3, NIPBL, SSBP1, MCOLN2, OR8J3, FZR1, FOXF1, SIX4, THRAP3, KLHL22, FOXO4, PTK2B, SLC25A13, FLNC, TRAF3IP2, IMPACT, PHOX2B, TBX5, FUT9, SGIP1, FFAR3, SPP1, VDAC1, GARS1, IFNG, KCNA5, IRX4, LATS1, PRNP, ELMO2, TDRD9, PDK2, STXBP2, G0S2, TDRD12, MAGED1, MME, SPACA9, GRB10, TESK1, HTR6, LPCAT3, SPON1, KRTAP19-5, HOXA5, UPF3B, TRMT10C, MKLN1, SLC25A25, SFR1, LRRTM3, GSK3A, GATA2, YWHAE, FLT1, RPS5, NDUFA7, ITIH3, H1-6, JUNB, SDF2L1, NIT2, DNAJA1, PDE6H, JAG1, FITM1, STBD1, SQSTM1, TRPV2, RARA, MCM6, HSPE1, MAP4, XRN1, KARS1, NBN, PNLIPRP1, ENO1, TPRN, NEDD9, KHDRBS1, SEMA3C, TAF1L, SIPA1, MMP3, MCUB, SLC38A1, MCEMP1, RTRAF, PLA2G2E, FOSL2, GLP1R, MYOCD, TRAPPC11, F3, NEDD4, SNF8, RNF212B, TGM2, TIFA, SRPX2, STK39, FURIN, PDPN, TRIM67, LMX1B, STYXL1, NOS3, TFAP4, FOXP4, NAALADL1, LRRK2, VPS11, TMEM37, SIRT1, TRDN, MUS81, SLC35A3, PIK3CB, REST, MICU3, RPL3L, GJB3, NPAS1, TRAF2, GCNT1, LIMK1, PIEZO1, TG, SUFU, PAX6, TBC1D24, H4C1, RNF41, HLA-G, HNRNPU, RALGPS2, PIRT, PEX6, HLX, SHCBP1, GALNT12, PSG8, PLEK, PPM1F, DHRS4

Column: peerj-13-20467-s006.xlsx-c5_go_v2023_2_Hs_symbols-Unnamed_539
Genes (317): SMPD3, RPS6KB1, PELI1, KLHL9, NGFR, RANGAP1, HSD3B7, ROPN1L, OSR1, HOXA7, NAA15, FZD9, MAFA, USP14, PDE8B, PTPRB, ELMO3, FFAR4, GRB14, VDAC2, RB1, TBC1D22B, VBP1, ITIH4, IRX5, PKD1, TAF4B, KLF2, FRG1, NASP, OGT, STXBP3, TPR, TBC1D25, H2AZ1, FPR2, PVR, NEB, PUS1, PTCH1, NME5, FGF18, DNAJA2, LAMP3, MCTP1, LCA5L, SLC38A2, RIDA, THRB, TMEM38A, UCMA, SEMA6A, PIK3CA, SYVN1, LZTS3, GDPD1, TNK2, SEMA3B, PARP14, SSH1, SPAG1, MAGI2, TEX14, HEXIM2, TLR3, SMYD5, GABBR1, FCGR2B, SERPINF2, KCNB1, S100A13, TREM2, SLC25A16, PAK1, NOG, ZNHIT1, HMCN1, TDRD9, NEDD4L, LAMA1, NOTCH1, MOV10, H1-8, VPS13A, TIRAP, PRKDC, YAP1, PLK1, TRMT11, SEC61B, PICALM, MAPK7, PDXP, GJB5, OR4K14, YES1, KARS1, ERBB2, FABP4, GRIN3A, UBD, PNLIPRP2, KAT5, FLT3, HTR7, HCN2, LATS2, PDE8A, MYO9A, IFNA10, FUS, MSI2, PARP16, LAMTOR4, STAG1, TRAF5, HSP90AA1, ZCCHC7, MRPL13, RET, SEMA3F, MIA3, MNDA, EPHA2, PSEN1, SIRT1, P2RX1, MAP2K2, SLC4A8, TRAPPC12, SNX12, IFNLR1, MCUR1, FITM2, PDGFRA, NOX1, JAK1, SLC27A2, FLCN, KCNA6, IL17RA, OR8K1, TGFB2, NR1H2, INCA1, HMBOX1, MYB, GABBR2, TRAF3IP3, DHRS7, FBXO38, KRTCAP2, PDK4, INSR, GRIN2B, WASHC1, NANOS1, STK11, NF2, PRKD1, MLPH, LSM5, SPTBN4, SF3A2, H4C11, MCOLN3, OIP5, SEMA3D, TGM3, LIMK2, RNF213, SHISA2, GABRA5, IL34, GSK3B, GATA3, CDC50A, IFNA4, SGO1, TSC1, SUPT20H, NKD1, LPCAT4, PRDM13, IL23R, PIK3CD, TAS2R7, PTGS1, GRIN2A, YIPF5, STRA6, STOX1, MCF2L, FMN1, RNF5, MTSS1, MAGEC3, SYPL2, SKI, VAV3, OR4F6, STIM1, PLCL2, FXR1, IBTK, PIK3R1, PLA2G2F, SLC9A4, LCTL, PRKAR1A, NKX6-2, MCM7, UNC45A, PPA2, GOLGA2, LOXL2, SGK1, HORMAD1, PTEN, OSBP2, PPP1CA, MIEF1, POLD3, KCNU1, PSG9, TAL1, PLXNB2, SOD1, OCIAD2, POU4F2, GALNT13, SLC26A5, NEFL, HTR2A, GLUD1, KRTAP19-6, NLRC3, RGPD2, TYK2, GRIA3, LGALS9, FOXQ1, SSTR5, IFT20, SUMO1, PHF10, TSKU, PLD3, PAX7, TBX6, FBXO9, FBXL5, RIMS1, FOSL2, STAT5B, NECTIN1, SLC34A1, LSM1, TRIM63, KLF7, NTNG2, MBD1, TRIM9, MAP9, GATB, UBE2D3, PXYLP1, KAT2B, WNT6, UQCC4, MKS1, IL12A, PFN2, SLC35A4, RPS18, TAC3, NCAPD2, PIAS1, LILRB4, MCHR1, HM13, TRPV1, PAFAH1B2, MRGPRX2, LPIN1, RAPGEF2, REPS1, LOC102724560, NEK10, FOXA1, ERCC2, FKBP5, RPS7, POLD2, F7, METTL14, PLA2G2D, NFATC2IP, KLRC1, POT1, PPT1, TRIOBP, NPAS2, NSUN5, SRP9, KIR2DL4, SRC, OPRD1, PLA2G4A, SIRT2, TFPI, LMOD1, HCLS1, PNKP, USH2A, NCOA2, SLC18A3

Column: peerj-13-20467-s006.xlsx-c5_go_v2023_2_Hs_symbols-Unnamed_540
Genes (310): GSX1, PIAS3, CDC50B, SGSH, ROCK1, TKFC, GRIN3B, SLC3A2, PSPN, FLT4, PGP, LSM14A, LAMA5, NME6, HORMAD2, NEDD4, PKD1L1, SLC26A6, TBXT, TRIB1, NHERF2, G3BP1, NCOA3, MAP2K3, KLF4, TH, FBXO4, SEMA3C, MAPK15, METTL3, MYO9B, RNASEL, NEU3, RGCC, MAFB, HDAC1, MCRS1, UBE2N, MORC3, GK2, MRGPRX3, PPM1D, VSIR, NR1H3, SEMA6B, VPS13C, TASL, STXBP4, LAMTOR5, PLK2, SRP68, MYBL1, KAT6A, OLR1, PLA2G5, H4C12, MAN2A1, PEAK3, PDGFRB, HOXA9, NAA16, PIN1, FOXC1, PLA2G2E, IFNA5, GNA11, PTGS2, KLRC2, GALNT14, ZCCHC8, LDHC, TBX21, NTSR1, PAK2, NFYA, MPV17L2, RAP1A, ITIH5, TMEM38B, SKIL, KAT2A, RBM4, PRMT2, IL2RA, UBE2A, LMOD2, IFNA1, TRIM24, SMURF1, TBC1D24, OPTN, SF3A3, TRAPPC8, HSP90B1, SIRT2, PDGFA, FMN2, RGPD3, HSPA5, PLA2G4B, USO1, PYGL, PTCH2, ROS1, LSM6, KCNA7, TAF9, PIGR, LDLR, KCNV1, ZBED6, OSR2, IGBP1, USP44, GATC, EPHA3, IL12B, GRIN2C, LGALS9B, RNF216, TSC2, PEX10, MPRIP, DHRS7B, INSRR, GADD45A, TTC8, TLE1, PIK3R2, NPAS3, OR8K3, KLHL3, NPAP1, PLPP3, PYCARD, LBX1, OR4K1, GRIA4, HMGCL, NANOS2, ERCC3, HMGA1, USP15, SEL1L, SLC5A7, SLC35A3, SEMA3E, FLNB, KIT, MCL1, SLC38A7, WNT7A, PRDX1, FGF19, LPIN2, YWHAH, SIT1, GRINA, PDIA4, TFEB, P2RX4, MCTP2, FECH, ZAP70, SRF, DNAJA3, OPRK1, TBC1D26, RPS19, IFNA13, GRB7, TLR4, NOX3, POMK, NFKB1, NOS3, LAYN, FGA, SOS1, NEBL, IRX6, FUZ, PTPRM, SHKBP1, TRIP11, PARP2, TNNI3K, STAG2, USP33, TRMT112, SPAG16, MCOLN1, KMT2E, SLC9A5, TRDMT1, TAF7L, MUSK, SSB, LMAN1, MBD2, IL1B, FADD, OR4K15, PPP1R12A, USH2A, NEK2, STK40, MAGED1, SLC34A2, PTK6, SIRT5, ROMO1, POU4F3, PIBF1, MED13, MRPL14, FXR1, OVOL1, KAT8, NGFR, TEFM, FRMD5, MACF1, PON1, TAS2R8, PDPK1, ETF1, VPS11, HCN3, HSP90AB1, PSPC1, REPS2, NAT10, RASGRP1, TGM4, HMGCR, KRTAP19-7, PAX8, NLRC5, GABRB1, TRPC1, FOXA1, PRDM8, FBXO45, S100A14, LIMCH1, ELP3, GPAA1, FBXW11, STAG1, PRLR, STAT6, LPAR1, SUFU, STIM2, IFT88, NLRP3, EP300, FLT1, SUPT3H, TAC4, POLD3, HMCN2, INCENP, KCNC1, SEMA3G, MAPK8, FYN, SUMO2, GDPD3, TRAT1, MINK1, IL36A, NCAPD3, WASHC2A, SNX17, STAT3, SLC35A5, POLD4, RSL1D1, PIK3CB, TICAM1, JAM2, TRIO, PUS10, PRKAR1B, VCL, TSC22D1, ICAM1, PLXNC1, RYR1, FOXR1, KSR1, PARP9, MCU, LPGAT1, SETMAR, GATA4, HABP4, PADI2, NKX2-5, PPEF1, UQCC5, SLC25A19, FLG2, MIEF2, PLEKHF1, HTR2B, MLLT3, SNAI1

Column: peerj-13-20467-s006.xlsx-c5_go_v2023_2_Hs_symbols-Unnamed_541
Genes (311): KLF5, TSPO, KCNV2, LPIN1, PPEF2, HCN4, MIGA1, GREM1, TMT1A, ZBTB7A, PLP1, TAF9B, USP16, ERCC4, PTER, METTL21C, TLR1, PAM, GADD45B, PPP1R14D, NOX4, SEMA3D, HMGCLL1, SEL1L2, PRMT5, SAMD4A, IGF1, JAM3, TACR1, SFPQ, KNL1, SLC26A7, POLD4, TAS2R9, SEMA3F, TALDO1, PIK3R3, SEMA4A, TBC1D2B, TLE4, EPHA4, PIK3CA, NEK7, FXR2, NARF, TSPOAP1, GRIN2D, KLRC3, GSX2, PKD1L2, DNAJA4, KAT5, MED1, GRID1, LNPK, NME7, RASIP1, IL17RD, FLOT1, NHLRC1, SULF1, TMSB4X, KCNC2, MEF2C, VEGFA, NFKBIA, SUPT7L, OPRM1, MRGPRX4, FAM8A1, SYNCRIP, KRTAP19-8, STC1, SHANK1, IP6K2, GET1, PARK7, GATD3, PRPF8, TSHZ1, H4C13, GPR174, PPP1R10, SHOC2, SNX27, PXDN, ITIH6, FMR1, FBXO7, PADI4, VPS13A, SLC34A3, UQCC6, NEDD1, WNT7B, H2AB1, LSM14B, FOXA2, RHOA, MRPL15, MFSD2A, VGF, DHRS9, TFG, PPFIA2, MTFMT, PARP3, TLR6, NAA35, OR4K17, NBN, PPIP5K1, S100A16, SOS2, MAG, MCOLN2, NLRP3, PIK3R1, STAG2, RPL10L, SLC35B2, IFNA10, MRPL1, PBK, STIMATE, ORMDL3, PPEF1, TRIM28, GLI1, INHA, PIK3CG, MPEG1, MAPK9, NEURL1B, TENT4B, HTRA2, RNF113A, PPARA, FEM1B, RYR2, STXBP5, NPHP1, PDGFB, LEF1, MAGED2, LGALS9C, PHOSPHO1, HMSD, NPAS4, SIRT6, GATA5, KLF4, NANOS3, NCAPH, TSPAN6, HSPB1, TRDN, LPIN3, UBE2C, OPHN1, RHOBTB1, HAMP, PRICKLE1, FOXR2, LBP, RAP1GAP, PDPK1, MAFF, VASN, MAPKAPK2, RBX1, HMGA2, KTN1, SLC27A1, SLC4A10, LRP11, IL2RG, RGPD4, HOXB3, SKAP1, PLA2G4C, SHANK3, KLK14, TREX1, PDX1, PAX9, FBXW7, MYBL2, FMNL1, OMG, THTPA, QKI, NHERF4, LBX1, PLA2G2F, TCF3, PRKAR2A, RAMP1, NEDD4L, IFNA14, ROPN1B, IL36B, PRDX2, VAV1, MRTFA, RNF217, GALR1, IL33, SOX9, SRP72, POLE, KATNA1, STAG3, NEFH, PUS3, PITX3, NKX6-1, MYADM, IFIH1, OR8K5, FLT3, OR4K13, NCOA4, ELP5, HDAC2, PEX12, ROCK2, TYW2, RPS25, LBX2, LIMK2, ISL1, PFN1, SLC4A7, TTL, NOTCH1, PDGFRL, FBXW2, PTAFR, TCAP, ZFP36, GRM1, ZMPSTE24, SLC9A6, SLC25A20, TAFAZZIN, FRRS1L, TICAM2, HPCA, SLC5A3, GRK5, NFYB, USP8, IFNA6, LAPTM4A, EP400, SKA1, GALNT15, NR1H4, TRIB2, MBD3, UBE2NL, MAP2K1, ZBP1, KCNAB1, FGF2, HSPA2, FYN, FGB, FAM3A, SOCS2, RAB27A, HOXA13, P2RX7, STAT5A, SEMA6C, PIDD1, KAT6B, PTPN23, PLEKHM1, MAP2K5, SLC6A6, TGM5, EXOSC2, OXTR, TOMM20, MMRN2, NME2, KLHL25, LMNA, GNAZ, G6PC2, VPS13D, FOXC2, PLXND1, OTP, FZD1, MCUB, SYNE1, PLCG2, WASHC2C, SVBP, SPAG17, TRPC3, TOP1, HSPA1A, FLNA, LYL1, WDR83OS, TBXAS1, GABRG1

Column: peerj-13-20467-s006.xlsx-c5_go_v2023_2_Hs_symbols-Unnamed_542
Genes (305): GLIPR1L1, FMNL2, HSPA1L, POLE2, LMO4, PRKAR2B, DNAJC27, MEIS3, STN1, FN1, SVIP, VPS16, GRM4, LYRM4, S1PR1, HMGCR, SLC25A34, KCNE1, NFKBIZ, MICU1, RBP1, TACO1, P2RY1, PELP1, PPIP5K2, STK39, SPAG5, WFS1, TCF7L2, LCT, NEFL, RPS27, PLPPR4, MIGA2, TSKU, NOX5, PTAFR, NKD2, NHS, DHTKD1, TUBB2B, SIRT7, SYNPO2L, RNGTT, ELP6, PROX1, GAB2, PTK2, MFF, TGM6, TSSK1B, GADD45G, GABARAP, KLRC4, HTR1D, OTUD7B, ST7L, PKD1L3, SEMA3E, SEMA4B, NFYC, LPIN2, PCBP2, MSN, FECH, PRDX3, PIK3CB, PPP1R15A, NCAPH2, SKA3, UTRN, NEURL3, MCOLN3, GAPDH, TREX2, TRIM71, OS9, PLEKHM2, IPO5, KEL, NAPEPLD, NPM2, LDB1, OR8S1, HAND1, MAFG, FOXC2, TRIM72, LLGL1, RPTOR, TSLIG3A, FMC1, SEMA3G, PTK6, FBXW8, GATA6, IL33, MAP2K2, GREM2, RICTOR, EPHA5, RAB44, NAV1, PIK3R1, PPARGC1A, IFNAR1, RECQL5, LBR, FLOT2, GPSM2, PFN2, PATE4, HAND2, SLC8A1, TRPM4, NME9, KLK3, PAK1, LRRC8A, SOD1, HSF2BP, UBE2T, RHOBTB2, PLCL2, GRID2, UBE2E2, IL6, PDGFC, HPGD, PARP6, PIK3R6, TRIB3, P2RX1, LMOD1, STAMBP, TIGAR, EPB41L3, SLA2, FEN1, MTG1, LGMN, POF1B, VCAN, MAP3K3, MOV10, NLGN3, SLC6A3, GALNT16, NET1, MAPKAPK3, PUS7, MRPL16, MFSD1, FZD10, NR4A3, PPP3CA, GRPEL1, TCF7, TMF1, SH3GLB1, VPS35, TLR10, SLC9A7, SELENOS, GRIN3A, RAP1GAP2, VCAM1, TULP1, KLK5, HDAC3, QKI, KNSTRN, NOTCH2, MYCBP2, OPCML, IL19, NDFIP1, PLAAT3, RNF220, SNX3, TBATA, RPL39L, MED10, IFNA7, PPM1A, NME7, PIF1, GNPTAB, FGF10, IFNA16, TBC1D3, MR1, ITM2A, SLC26A8, SAMD4B, ISL2, FSCN1, TPCN1, IFNA13, MAGI2, LPAR1, KATNAL1, TRIM37, OR4K2, GET3, MRPL10, H2AB2, NUAK1, PIK3R4, PPEF2, VPS13C, VIL1, H4C14, KAT7, HMGB2, TRMT13, LRP5, HOXB8, FGF20, GATM, FLOT1, STXBP5L, SHANK2, TEP1, RTL10, TACR2, SLC35B3, PIM2, TNF, TCF21, LTA4H, WNT8A, KCNAB2, SRR, FYCO1, SOX11, SPHK2, HOPX, MYC, SIK2, ERCC6, PBX1, SHH, PRKDC, PARP14, MTNR1A, MBD3L1, EXOSC3, RFK, INHBA, OR4K14, USP17L1, PDX1, SLC52A3, SYNE4, POLE, TMC1, KRTAP2-1, PLA2G4A, LAPTM4B, TP53RK, HDAC6, TXNIP, MGARP, JCAD, IGF1R, NEFH, LDLR, TLE6, ZFP36L1, IL36G, PTPRH, TOP2A, HSPB1, KMO, MAPRE1, WASHC3, PLCG1, OSBP2, FOXD1, NOCT, SLC4A8, FOXS1, HTT, TCIRG1, SLC36A1, NR1D1, MAGED4, GAL, RASSF2, ZC3H12A, RGPD5, NAA38, FBXW4, TIFAB, PGPEP1, NEDD9, PDIK1L, FANCA, SEMA6D, S100A4, NCOR1, STRN3, SLC27A2, UQCR10

Column: peerj-13-20467-s006.xlsx-c5_go_v2023_2_Hs_symbols-Unnamed_543
Genes (309): RNF223, OSBPL2, NAV3, HPS1, SLC6A6, VAPA, HMMR, MAGED4B, UBE2L3, P2RY2, ITM2B, MACROH2A1, MINDY3, SLC75A1, NPHP4, SLC26A9, NLGN4X, MAP3K7, IL34, SAP30, PTK2B, JMJD6, PTGER1, TMC2, GALNT17, SLC2A10, SEMA4A, POLDIP2, MFGE8, IQGAP1, SCAF8, PRKG1, FFAR1, IL36RN, SLC19A2, NF2, PMS2, TSHZ3, LACRT, TRIB1, HPSE, PPP3CB, MSRB1, VPS13D, PDGFD, LPIN3, FCGR2B, PUS7L, SYVN1, PARP8, FMNL3, FN3K, PLK5, INPP5F, PRKCA, OR4K15, PKD2, PDZD11, TPCN2, SLC9A8, GRN, PCDH7, PPM1B, RHOJ, KRTAP2-3, HAND2, MRPL11, ZCCHC3, TRMT1L, TKFC, GAL, MBD3L2, TRIP11, MINK1, RABGEF1, IDE, IFNAR2, GGA1, SYK, HSPA1A, LCLAT1, NOTCH3, KLK5, SRRM2, S100A6, TACSTD2, KCNAB3, PPP1R1B, FTSJ3, LEF1, PIN1, RPS6, PTPN2, TERT, SPAG6, UCN, SUB1, TGM7, H2AB3, MICU2, NEFM, FGF11, TRIM13, KCNJ11, LTN1, SORBS2, HEPACAM, RTN4, TSPAN12, NOTCH1, HMGN1, WNT8B, NIBAN2, TLK2, KAT8, TFAP2B, SYPL2, PIK3R2, INS, FGF21, RRAGA, RB1, RAMP1, SLC36A2, VEGFA, GNPTG, TOB2, IGF2, NMNAT1, MYD88, RDH10, SHANK3, NUB1, GALNT11, HAPLN1, NBR1, TRIR, H4C15, STMN1, USP17L10, MAPK1, GATM, ISX, SNX30, PPT1, MYH10, SOX12, UBB, PPP2R3A, POLE3, LRRC8C, PLD6, OR8U1, STK4, UBE2V1, KNTC1, MPL, NEFH, NR1D2, IFNA8, RFT1, HPN, TRIM11, TRPV1, RIPK1, NOXRED1, FOXH1, VTI1A, FOXO1, TCIRG1, GRPEL2, NF1, PARP9, TESMIN, NEIL1, KRIT1, SEMA7A, RNH1, SPI1, STXBP6, RGPD6, KLRC4-KLRK1, EPHA6, LPAR3, STXBP4, GRID2, GABARAPL2, NPPC, SKI, PMCH, STOM, TNFRSF10A, IFNA17, VNN1, NCOR2, P2RX7, PPP4C, EXOSC5, FZD2, PHB1, LRP6, GABBR1, KYAT1, PITHD1, IGFBP6, TLR2, SEMA4C, SIPA1L1, OSBPL8, LLGL2, MRPL17, EMC10, WIPF1, HTATIP2, FLOT2, MFAP3, STAT3, GCAT, GLRA1, PFN3, MAPKBP1, HSPA4, TBC1D30, ERCC6L, PTK7, FSCN2, SGTA, NAIP, FBXW5, RPS3, PRPF19, IL1A, VKORC1, MCU, SLC30A5, HYAL1, PBX2, DIO1, GARNL3, FER, ZFP36L2, PIKFYVE, FZD5, TACR3, PER1, MTNR1B, LGR4, LMOD2, OVOL1, NGF, MTG2, WASHC4, RAP1GDS1, LONP1, SLC35B4, PDK1, KATNAL2, PYHIN1, TSSK2, PPARGC1B, P2RY1, FANCD2, MRC1, PLPP1, POLE2, P2RX2, GRID2IP, TSLIG3B, MANF, LHCGR, PPM1D, KRAS, VPS18, PRDX4, TCTN1, SEMA3F, PIK3CD, KCNJ8, PLA2G4B, NKX3-1, GRIN3B, SLAMF1, SLC8A2, GPX2, SHMT1, DNHD1, SLC5A7, MAPRE2, TBC1D20, FMO1, LDLR, TUBB3, UQCR11, NEFL, OR4K3, MAFK, TOP2B, TARBP2, PDCD4, HDAC4, SLC5A8, NDC1, IFNA14, NRDE2, PARP10, RELA, NHERF1, EPC1, MED11

Column: peerj-13-20467-s006.xlsx-c5_go_v2023_2_Hs_symbols-Unnamed_544
Genes (315): SPTY2D1, SGK1, TAFAZZIN, RNMT, FGF12, PITX3, TNFRSF10B, RTP1, TRPV4, TRIB2, EXOSC7, SLAMF6, MAP4K4, EPC2, TKTL1, USP17L11, FGF23, NMNAT2, SLC19A3, HIF1A, EMILIN1, ZDHHC7, RPN1, P2RY4, PINX1, MSRB1, SOX13, PPIA, SEMA4D, TAF10, ZDHHC12, LOX, VSIG4, RPS6KA2, FN3KRP, POLE3, TEAD2, DIP2A, SLC36A3, SLC6A1, OR4K17, P2RY6, RAPGEF1, LDLRAD4, TWF2, HRG, FMO2, PDGFRA, SRSF10, NR1H2, MAP1A, KRT1, TSPY1, SNX4, FASLG, UCN3, SHISA7, IRAK3, TTC39C, VPS25, TBC1D3B, NPR2, SLC9A9, NEXN, PTN, NGF, TERF1, NCKAP1, HMGN2, LEO1, TMEM120A, SLC7A5, SKP1, SPAST, MISFA, PNP, NDC80, GRAMD2B, GABPA, SMPDL3A, STOX1, PARP2, GCDH, PFN4, MAGEE1, PLA2G4C, VPS33B, HAPLN2, SLC28A1, FER, RPS6KB1, HYAL2, NME2, NME6, PIP, MBD3L2B, PPP2R3B, GGA2, FLRT1, FOXO1, TSLIG3C, NOTCH4, PRDX5, FFAR2, MACROH2A2, UBE2V2, IGFBP2, NEFL, STAT5A, PRPF40A, UBE2S, PPP4R2, MYO16, GAK, POTEE, RIPK2, STX3, WASHC5, FOXJ1, NEIL1, SIRT1, MAPRE3, PCSK1, JADE1, GRM1, RGN, FGF1, SEMA4B, LMNA, PPM1D, NKX6-1, PKD2L1, IL4, KCNJ8, PLPP4, SLC30A1, GBA1, NUCKS1, KYAT3, LRP1, NKX2-2, TCTA, GOLGA2, HDAC5, FBXW7, TRIM21, FMR1, RGS10, RAMP2, IKBKB, PIK3R6, H2AX, TBC1D31, PDZK1, LHX2, PARP9, MAPT, TADA1, HTR2A, OR8U3, GLRB, MICU3, OTUD7B, TP53, TRDN, HSP90AA1, PIP4K2A, GALR1, MRPL18, HSPA5, PACRG, IFNA16, MSN, TRNT1, NANOS3, EREG, RHOQ, L3MBTL1, IRAK1, GSDME, NDUFA13, PTPRO, GABBR2, SV2A, LCTL, NGEF, NEK3, HAS3, PQBP1, NQO1, LTO1, KCNIP3, IL1B, TRMT2A, HSPA1B, GALNT18, TLCD3B, OVOL2, NTF3, TFF1, WNT9A, TMED10, INPP5J, SEMA3G, SUGT1, NECAB2, EPHA7, SLC8A3, PBX3, NKTR, PDE2A, PTPN22, RAD18, MARK4, SLC35C1, MFHAS1, IFI16, MTIF2, PROP1, PRLHR, LPL, ITM2C, TAB1, ZHX2, LARGE1, RRAGB, TLR3, GYPA, KRIT1, GALP, FZD3, KLRD1, FOXO3, SH3BGRL, SECISBP2, POLE4, KCNB1, PAXIP1, MAPK14, NOTCH2, RGPD8, MRPL12, TOR1A, IFNA2, SYAP1, SLC44A1, MSRB2, FSCN3, LMOD3, PMEPA1, KRTAP2-4, GAA, MGAM, KDELR1, GRIN3A, KATNB1, MED12, MFSD12, PHF20L1, UQCRB, SOS1, GAS6, XIAP, LRRC8D, TSSK3, PUSL1, STRIT1, PLEC, DNM1, S100B, JMJD8, TLR4, LHFPL3, GRIK1, PTGER2, IL36B, P2RX4, LEPR, VIT, PDK2, TARDBP, TFPT, VPS35, SCGB3A1, H4C16, LUM, NPM1, HMOX1, TRPC5, PPP2CB, OSMR, RBL1, TBC1D21, RAC2, TAF1, LEP, MIOS, IFNGR1, TF, VTI1B, MCUB, IFNB1, TRIM17, UBD, SHMT2, HPS4, PPT2, MYO10, OR4K5, KLK7, PPP1R9B, VAPB, RNF225, NEIL2, PFKFB1
